Gene lists read by software from the paper's tables and supplementary files (Rummagene). Names were converted to human gene symbols, whatever the organism studied; row order is not kept.

Genes (10): IGFBP2, VCAM1, CSF2, SRC, TGM2, CD44, CD24, MMP2, PTK2, PRRT2
Column: pone.0014687.s001.doc-0-Name
Caption: **Table S1**  Entities that were analyzed in the pathways shown in Figure 4 (0.04 MB DOC)  Click here for additional data file

Paper: PMC3040179
